Paper: PMC10968690
Source: Rummagene, which extracts columns of genes from supplementary tables. Genes are given as human symbols even where the study used another organism, and not in the table's order.

Column: aging-16-205625-s002.docx-0-Supplementary_Table_1_The_baseline_characteristics_of_the_selected_SNPs_in_the_IEU_GWAS_1
Genes (105): ABHD16B, ACTRT3, ACYP2, ADAP2, AFMID, APOE, ATM, ATP8B4, BANP, BCL2L15, BEST4, BET1L, BORA, C11orf65, CDA, CEP70, CFAP184, CHD1L, CIMIP6, DCAF12, DCAF4, DEFB125, EIF3CL, ENOSF1, EXOSC9, GAB4, GATA2, GDI2, HBB, HSPA4, IFT80, KITLG, LONP2, MAX, MCM4, MGA, MNS1, MPHOSPH6, MST1R, MXD4, NAA38, NAF1, NFYC, NOC3L, NOL11, OCIAD1, PARD6G, PARN, PARP1, PARP2, PDPR, PML, POGZ, POLI, POT1, PRDM7, PSMB5, PSMC3, PTGES3, PTK6, RAB2B, RFWD3, RILPL2, RPAP2, RPN1, RTEL1, SAMHD1, SERPINF1, SGSM2, SH3GL1, SHQ1, SLC16A4, SLC2A9, SLC6A3, SLC7A14, SMC1B, SMC6, SPOCD1, SRSF9, STAG3, STN1, TCL1A, TENT2, TENT4B, TERF1, TERF2, TERT, THADA, THRB, TK1, TMEM68, TNPO3, TRMT61B, TYMS, UBE2D2, UCKL1, UNC80, VAMP2, VIRMA, XPO7, YES1, ZBTB46, ZCCHC8, ZFP57, ZNF462
